Source: Rummagene, which extracts columns of genes from supplementary tables. Genes are given as human symbols even where the study used another organism, and not in the table's order.

Genes (23): PRDX6, FTL, COX6A1, SNCA, S100A9, UBE2B, UBE2D3, EIF1, COX6B1, FTH1, JUND, RBX1, ACTG1, UCP2, GSTO1, ACTB, CAT, SOD1, PRDX2, HSP90AA1, GPX1, LDHA, COX7A2
Column: v1.xml-Table_2-Gene_symbol

Paper: PMC2921475
